Paper: PMC9033369
Source: Rummagene, which extracts columns of genes from supplementary tables. Genes are given as human symbols even where the study used another organism, and not in the table's order.

Column: TSWJ2022-4612054.nxml--ZNF_studied
Caption: ZNF, the oral condition, and the role of ZNF in the condition were recorded (**Table 1**)  Studies evaluating the role of zinc finger proteins in various oral conditionsA20GKLFZF-9ZNF-185SnailSlugZASC1ZNF77Snai2IRF-5RESTMZF1ZEB1KLF4ZFXZEB 2NAC1Gli2ZNF582Snail-1ZEB 1MORFKLF7Gli1Slug`KRT17ZNF750ZNF703ZFAND4ZEB2Gli3ZNF662ZNF 750PAX1ZBTB7AZNF718
Genes (20): KAT6B, ZFX, ZFAND4, TNFAIP3, KRT17, ZNF639, ZNF77, ZNF582, ZNF703, ZBTB7A, ZEB1, KLF7, REST, MZF1, ZNF718, KLF4, PAX1, ZNF662, ZNF750, ZEB2
